Gene lists read by software from the paper's tables and supplementary files (Rummagene). Names were converted to human gene symbols, whatever the organism studied; row order is not kept.

Genes (8): MOBP STX6 C9orf72 TARDBP MAPT GRN FUS EIF2AK3
Column: v1.xml-Table_1-Gene

Genes (11): SNCA TGM6 GBA1 ATXN3 ATXN1 SHC2 PDYN FMR1 COQ2 SNCB ATXN2
Column: v1.xml-Table_2-Gene

Paper: PMC4305275
